Paper: PMC5883057
Gene lists read by software from the paper's tables and supplementary files (Rummagene). Names were converted to human gene symbols, whatever the organism studied; row order is not kept.

Column: 41598_2018_23901_MOESM2_ESM.xlsx-3_Macosko_et_al-gene
Caption: WT (n = 4 matched pairs) with an adjusted p-value (padj) <0.05 (Supplementary Table **S1**)  Supplementary Table S1
Genes (83): ABLIM1, ADAM12, AIPL1, ANK3, APLP2, ATP2B1, B3GALT2, CABP5, CACNA2D3, CALM1, CAMSAP2, CASP7, CCDC136, CHGB, CLTB, CNGA1, CNTN4, CNTNAP2, CPLX3, CST3, DNAJA1, GABRR1, GLS, GNAO1, GNAT1, GNB1, GNB3, GNG13, GNGT1, GPR179, GRM6, HMGN3, HSPA12A, IFT20, ISL1, ITM2C, KCNMA1, LIN7A, LRTM1, MACF1, MAP4, MAP6, NDNF, NEUROD4, NME1, NR2E3, NRL, NRXN3, PCP2, PCP4, PDC, PDE6A, PDE6B, PDE6G, PPP3CA, PRDM8, PRKCA, PROX1, PRPH2, PTPRD, QPCT, RCVRN, REV3L, RHO, RNF152, ROM1, RP1, RPA1, RPGRIP1, RS1, SAG, SEBOX, SLC24A1, STRIP2, TGFB2, TLCD3B, TMSB10, TRNP1, TRPM1, TULP1, VSTM2B, VSX2, ZBTB20
